Paper: PMC10228806
Source: Rummagene, which extracts columns of genes from supplementary tables. Genes are given as human symbols even where the study used another organism, and not in the table's order.

Column: pone.0286104.s005.xlsx-Foglio1-Gene_Symbol
Caption: GoTaq qPCR Master Mix (A6002, Promega). Primers were designed by the Primer-BLAST tool (https://www.ncbi.nlm.nih.gov/tools/primer-blast/index.cgi) (**S2 Table**)  qPCR primers.List of primers used for quantitative RT-PCR experiments.(XLSX)  Click here for additional data file
Genes (8): LMNB1, GLB1, RPSA, MMP3, CXCL8, HELLS, HMGB1, CYC1
